Paper: PMC9052486
Gene lists read by software from the paper's tables and supplementary files (Rummagene). Names were converted to human gene symbols, whatever the organism studied; row order is not kept.

Column: 12916_2022_2341_MOESM1_ESM.doc-1-Closest_gene
Caption: years who attended one of 22 assessment centers across the UK between 2006 and 20**1**  Additional file 1: Methods. Polygenic risk score. Table S1. Definition of lifestyle factors. Table S2. Single nucleotide polymorphisms (SNPs) used to build the polygenetic risk score for gout. Table S3. Basic- and multi-adjusted hazards ratios (HR) and 95% confidence interval (CI) of gout by joint exposures of lifestyle and genetic risks: results from Cox regression models. Table S4. Additive interaction between joint exposures of lifestyle and genetic risks for the risk of gout. Table S5. Additive interaction between joint exposures of lifestyle and genetic risks and cardiometabolic diseases (CMD) for the risk of gout. Table S6. Basic- and multi-adjusted hazards ratios (HRs) and 95% confidence interval (CIs) of gout by weight lifestyle score: results from Cox regression models. Table S7. Basic- and multi-adjusted hazards ratios (HRs) and 95% confidence interval (CIs) of gout by joint exposures of weight lifestyle score and genetic risks: results from Cox regression models. Table S8. Basic- and multi-adjusted hazards ratios (HRs) and 95% confidence interval (CIs) of gout by joint exposures of lifestyle and genetic risks by age: results from Cox regression models. Table S9. Basic- and multi-adjusted hazards ratios (HRs) and 95% confidence interval (CIs) of gout by joint exposures of lifestyle and genetic risks by sex: results from Cox regression models. Table S10. Basic- and multi-adjusted hazards ratios (HRs) and 95% confidence interval (CIs) of gout by joint exposures of lifestyle and genetic risks after excluding first 3 years incidence of gout or death during follow-up: results from Cox regression models. Table S11. Basic- and multi-adjusted hazards ratios (HRs) and 95% confidence interval (CIs) of gout by joint exposures of lifestyle and genetic risks after excluding participants with diuretic antihypertensive drugs at baseline: results from Cox regression models. Table S12. Basic- and multi-adjusted hazards ratios (HRs) and 95% confidence interval (CIs) of gout by joint exposures of lifestyle and genetic risks: results from Cox regression models: results from competing risk regression models. Fig. S1. Flowchart for the selection of the analyzed study sample from the UK Biobank Study. Fig. S2. Cumulative incidence of gout during follow-up
Genes (32): ADAMTS17, SLC2A9, NELL1, GCKR, DISC1, CDH4, CELF2, MAGI2, PITPNC1, ABCG2, R3HDM2, SLC22A11, MMP25, NRG3, TYR, ARFGEF1, TGFBR3, CTNNA2, CAMK1D, STAC, NIPSNAP3A, IL1R1, WDR1, VEGFA, SLC17A1, MACROD2, CTNND2, PARK7, TNNT2, SPOCK1, LHPP, POLR2M
